Paper: PMC13532657
Source: Rummagene, which extracts columns of genes from supplementary tables. Genes are given as human symbols even where the study used another organism, and not in the table's order.

Column: Supplemental_Material.pdf-8-Gene_Name; Supplemental_Material.pdf-9-Gene_Name
Genes (86): EEF1A1, EIF3E, CHEK2, RPL17, PTPRH, PABPC4, RPS20, CERS2, PPDPF, LCMT1, MYL5, SNX3, RPS15A, RPS24, RPL10A, ID3, COX4I1, HBE1, RPLP2, RCC1, RPS16, RPA2, EEF1B2, UQCRB, SEH1L, ERMAP, ZRANB3, DPH5, RPL29, CDK7, KRT8, ZBTB48, EEF2, SSBP1, SOCS1, FAAP100, SNAPC2, RPS15, RPL27A, PIP5K1B, TPT1, TAF1D, GCFC2, BPGM, RPS21, RPS25, SND1, RPS7, SREBF2, POLR1E, LYRM4, TEX19, SP3, GBGT1, SYNJ2BP, B2M, PKM, RHOC, RPL22L1, RPS6, RPL18, SNX5, RPL28, RPS18, RCCD1, STK16, CIAO2A, NOP14, RPL37, TAOK3, CNIH1, SUMO2, HNRNPL, MAN2A1, ITPRIPL1, CFL1, RPS9, EEF1G, CHCHD10, PWWP3A, KXD1, MRPS16, CANX, MRPL54, RPS11, RPS5
